Paper: PMC8637659
Source: Rummagene, which extracts columns of genes from supplementary tables. Genes are given as human symbols even where the study used another organism, and not in the table's order.

Column: jbr-35-6-425.nxml--Gene_symbol
Caption: **Table 3**  Top 10 genes in the PPI network ranked by degree methodFOSLYNCDKN1AFPR1TNFAIP3CLEC4DGJA1KLF4PTAFRSLC11A1
Genes (10): PTAFR, LYN, SLC11A1, TNFAIP3, CLEC4D, CDKN1A, KLF4, FPR1, GJA1, FOS
